Paper: PMC9326510
Gene lists read by software from the paper's tables and supplementary files (Rummagene). Names were converted to human gene symbols, whatever the organism studied; row order is not kept.

Column: fonc-12-943951.nxml--Characteristics
Caption: A total of 66**2**  Demographics of NRAS, KRAS, BRAF, PIK3CA and dMMR statusNRASWildMutationKRASBRAFPIK3CAdMMRNoYes
Genes (5): BRAF, PIK3CA, KRAS, YES1, NRAS
